Paper: PMC7483482
Gene lists read by software from the paper's tables and supplementary files (Rummagene). Names were converted to human gene symbols, whatever the organism studied; row order is not kept.

Column: Table_3.XLS-Sheet1-Supplementary_Table_3_PPI_of_DEGs_with_ac4C_Hyper_or_Hypo
Caption: the four gene sets apparently linked multiple functional processes and pathways (Figure 4 and **Supplementary Tables S3**)  PPI of DEGs with ac4C Hyper or Hypo  Click here for additional data file
Genes (196): ACOT7, ACSL1, AGBL2, AK5, ALDH2, ANXA2, APLP2, APPL1, ARAP1, ARHGEF10, ARHGEF10L, ATP2A3, ATP5PB, ATP6V0A1, ATP8B4, BACH1, BCAP29, BCKDK, BCL2L13, BLOC1S2, BLVRB, BPGM, BPI, BST1, BTBD3, BTK, C5AR1, C9orf72, CACNA1I, CALU, CAT, CCL3, CCR1, CD163, CD244, CD300LB, CD63, CDC42, CDKL5, CES1, CFP, CHP1, CISH, CLEC12A, CNPY3, CPLANE1, CPM, CPNE8, CPPED1, CR1, CSF2RB, CTNNA1, CYC1, DDX60, DEAF1, DENND6B, DOK3, DTX3L, DYSF, ECHDC3, ENO1, EPHB2, FANCD2, FBXL5, FCN1, G6PD, GAPDH, GAS7, GLUL, GNB2, GPX1, GRK3, GSN, GSTP1, HELQ, HEXB, HIBADH, HK3, HSDL2, HSF2, IDH1, IFI44L, INPP5A, IRF5, IVD, JAK2, KCNN4, KCTD11, KCTD12, KIAA2013, KLF10, KLHDC7B, LAMC1, LGALS3BP, LOXHD1, LPAR5, LRRFIP2, LRRK1, LTA4H, LTBR, MAF, MAFB, MAFG, MAP2K3, MAP3K11, MCCC2, MDM2, MGAM, MGAT5, MKI67, MPC1, MRPL1, MS4A6A, MST1, MTG1, MYB, MYO1E, NAPA, NFKBIA, NID1, NLRP12, NLRX1, NMD3, NPL, NTSR1, PADI4, PBX3, PDE6B, PDK2, PEPD, PHOSPHO1, PIAS2, PIM1, PKM, PLBD1, PLCB1, PLD3, PLEKHG2, PLPP5, PLSCR1, PNP, PTCH1, PXK, PYCARD, RAB31, RAB32, RAC1, RIN2, RNF144A, RPN1, RPS6KA4, RTN3, SACK1H, SAMD9L, SDCBP, SERPINB6, SERPINH1, SESN1, SESTD1, SIGLEC1, SIGLEC14, SMAD7, SNTB1, SPARC, SPATS2L, SPPL2A, SRXN1, ST8SIA1, STX3, STX7, SUCO, SUMO3, TBC1D10B, TBC1D2, THBS1, TIGIT, TK1, TLE3, TLR2, TLR8, TMEM273, TMT1A, TNFSF12, TNIK, TOR4A, TPM4, UBE2L6, UBE3B, UGCG, ULK2, VAMP7, VASP, XRCC5, ZFP3, ZNF398, ZYX

Column: Table_3.XLS-Sheet1-Unnamed_1
Caption: the four gene sets apparently linked multiple functional processes and pathways (Figure 4 and **Supplementary Tables S3**)  PPI of DEGs with ac4C Hyper or Hypo  Click here for additional data file
Genes (177): ABI2, ACOT7, AK5, ALDH2, ANXA2, APIP, APLP2, APPL1, ARAP1, ARHGEF10, ARHGEF10L, ATP1B3, ATP2B4, ATP5PB, ATP6V0A1, ATP8B4, BACH1, BLVRB, BPGM, BPI, BST1, C5AR1, CAMKK2, CAPG, CAT, CCL3, CCR1, CD163, CD180, CD244, CD300LB, CD93, CDC42, CEACAM4, CEP41, CFP, CHMP4B, CLEC12A, CLOCK, CLTA, CPED1, CR1, CSF2RB, CTNNA1, CTSH, CYC1, CYP4F3, CYTH3, DOK3, DTX3L, ECHDC3, EMP1, ENO1, EPHB2, EPSTI1, FAAH, FANCD2, FBLN7, FBXL5, FCRL3, G6PD, GAPDH, GAR1, GLUL, GNA15, GNB2, GRN, GSN, GSTP1, HELQ, HEXB, HIBADH, HK3, HMOX1, HSF2, IDH1, IFI44L, IRF5, ITPRIP, JAK2, KCNN4, KCTD11, KCTD12, KLHDC7B, LAMC1, LAMP3, LGALS3BP, LPAR5, LPCAT2, LRRFIP2, LRRK1, LTA4H, LTBR, MAF, MAFB, MAFG, MAP1S, MAP2K3, MAP3K11, MCCC2, MCPH1, MDM2, METTL13, MGAM, MSRB1, MTG1, MYB, MYO1E, NAPA, NECTIN3, NEK6, NFKBIA, NIBAN2, NPL, OTOF, PADI4, PCK2, PEPD, PFN2, PIM1, PKM, PLCB1, PLD3, PLSCR1, PNP, PSMD8, PTPN7, PUS7L, PXK, PYCARD, PYGL, RAB10, RAB32, RAC1, RBP7, RHOF, RPN1, RPS6KA4, RRP15, SAMD9L, SDCBP, SGPP1, SHCBP1, SIGLEC1, SIGLEC14, SLC39A6, SMAD7, SPARC, SPPL2A, SRXN1, ST8SIA1, STX3, STX7, SUMO3, TBC1D10B, TGFBR3, THBS1, TK1, TLR2, TLR8, TMEM144, TNFRSF10A, TNFSF12, TPM4, TTC9C, UBALD2, UBE2L6, UBE3B, UGCG, ULK2, UQCRC1, USP18, VAMP7, VASP, ZFP3, ZMIZ1, ZYX

Column: Table_1.XLSX-sheet1-Supplementary_Table_1_Primers_used_for_RT-qPCR_and_ac4C-RIP-qPCR
Caption: CtGAPDH. The gene-specific primers of NAT10 and GAPDH used for RT-qPCR were listed in **Supplementary Table S1**  Primers used for RT-qPCR and ac4C-RIP-qPCR  Click here for additional data file
Genes (7): ATP2C1, GAPDH, IKBKB, MAPK3, NAT10, NFKB1, TLR2

Column: Table_5.XLS-Table_S5-Supplementary_Table_5_Twenty-six_specific_genes_correlated_with_autoimmune_diseases
Caption: autoimmune diseases in the hyper-up set, consisting of 26 specific genes (Figure 5A and **Supplementary Table S5**)  Twenty-six specific genes correlated with autoimmune diseases  Click here for additional data file
Genes (26): ADAM15, ALDH2, BPI, BST1, C9orf72, CCR1, CD163, CD180, CD63, CISH, CLEC12A, CSF2RB, DDX60, ENO1, GPX1, GSTP1, JAK2, KLHDC7B, LAMP3, MDM2, PXK, PYGL, RGL1, TBC1D2, TLR8, USP18
